Paper: PMC7391783
Source: Rummagene, which extracts columns of genes from supplementary tables. Genes are given as human symbols even where the study used another organism, and not in the table's order.

Column: 41598_2020_69026_MOESM10_ESM.xlsx-Sheet_1-Diferentially_expressed_genes_for_each_cluster_with_a_log2_FC_2_0_and_a_p_value_0_05
Caption: Supplementary Table 9
Genes (9): S100A8 RSAD2 XAF1 IL17C IFI44L CXCL10 IFIT3 IFI44 SGO1

Column: 41598_2020_69026_MOESM10_ESM.xlsx-Sheet_1-Unnamed_5
Caption: Supplementary Table 9
Genes (46): TRIP13 TROAP MYBL2 CDCA5 MAD2L1 FOXM1 STMN1 RACGAP1 PLK1 SKA3 KIF2C NEK2 TYMS CENPA CDCA8 PRC1 TK1 CCNA2 MIS18A H2BC21 HMGB2 CCNB1 AURKA ZWINT RFC3 NEURL1B FANCI CDC20 UBE2C CDK1 MKI67 ANLN BIRC5 RRM2 CDKN3 TOP2A KIF23 PCLAF ATAD2 PKMYT1 PBK CEP55 NCAPG2 NCAPD2 BRIP1 TPX2

Column: 41598_2020_69026_MOESM9_ESM.xlsx-regulated_kmeans_Class_uMAP_600-Diferentially_expressed_genes_for_each_comparison_with_a_log2_FoldChange_1_5_and_a_p_value_0_05
Caption: Supplementary Table 8
Genes (13): XAF1 CXCL10 S100A8 MT-ATP6 SAMD9 IFIT3 IFI44L SGO1 OAS2 IL17C RSAD2 TMEM64 IFI44

Column: 41598_2020_69026_MOESM9_ESM.xlsx-regulated_kmeans_Class_uMAP_600-Unnamed_3
Caption: Supplementary Table 8
Genes (124): IFI27 ZWINT CDT1 SELENOP ARHGAP11A CMPK2 MT-CO3 TUBA1B SOD2 HELLS IFIT2 IFI44L DDX60 OAS2 CCL2 MT-ND3 MT-ND4 BRIP1 CKS1B IFI6 MMP13 LBR ATAD2 KIF20B MT-ATP6 STMN1 H2AX SCNN1B CEP55 CDKN3 PARP12 RIGI NCAPD2 CXCL10 MT-CYB SHCBP1 IFI44 RFC3 MIS18A PCLAF C3 H2BC21 ISG15 MT-CO1 PBK TROAP SMC4 SPDL1 GINS2 UBE2T GGH CENPN TOP2A CDCA5 KIF23 PRC1 IFIT3 PCNA CP XAF1 KIF2C AURKA CDCA8 S100A9 ZWILCH ICAM1 FOS TYMS RNASEH2A FOXM1 RSAD2 MT-CO2 CDC20 CENPF KLHDC7B SKA3 HMGB2 EGR1 TPX2 UBE2C GINS1 MCM2 STIL CDK1 TRIP13 PKMYT1 PRR11 RRM2 PLK1 MYBL2 MT-ND5 NEURL1B TACC3 NUSAP1 PTTG1 AURKB CCNB1 ANLN MKI67 IL17C TMPO FANCI DTYMK HMGB3 S100A7 ECT2 MT-ND2 SKA2 CCNA2 MCM7 BIRC5 RACGAP1 FLNA NEK2 CPAP CENPA S100A8 TK1 NCAPG2 SGO1 IFIT1 KIF11 MAD2L1 DHTKD1

Column: 41598_2020_69026_MOESM9_ESM.xlsx-regulated_kmeans_Class_uMAP_600-Unnamed_6
Caption: Supplementary Table 8
Genes (102): FEN1 CENPA RRM1 STIL CKAP2 TUBB4B CDCA8 FANCI PHF19 PBK KIF11 TOP2A KIF23 CDCA3 PRC1 TYMS PCLAF TPX2 CDC6 NEURL1B CPAP BIRC5 SKA3 TMPO CENPF HMGB2 H2AX FOXM1 RFC2 MCM7 MIS18A RFC5 TIMELESS HMGB3 HELLS ARHGAP11A PCNA TROAP TUBB NUSAP1 KPNA2 UBE2T CDC20 RNF170 KIF14 TUBA1B CDT1 ECT2 NEK2 SGO1 CENPN SRGAP2 SMC4 SPDL1 NCAPG2 ZWILCH MCM2 PCNT UBE2C AURKA CDK1 PKMYT1 PRR11 GMNN GINS2 ZWINT RFC4 KIF2C ATAD2 RFC3 TRIP13 CDCA5 CEP55 MKI67 MAD2L1 CCNB2 CKS1B BRIP1 NCAPD2 SHCBP1 GGH GINS1 ANLN TK1 RMI2 MCM6 CCNB1 CCNA2 KIF20B AURKB TACC3 STMN1 RACGAP1 VRK1 CDKN3 DTYMK CDCA4 MYBL2 PLK1 RRM2 DHTKD1 H2BC21
